Paper: PMC11127077
Gene lists read by software from the paper's tables and supplementary files (Rummagene). Names were converted to human gene symbols, whatever the organism studied; row order is not kept.

Column: IJBMS-27-904.nxml-Table_2-Formulations
Genes (10): ATP5PF, F10, F11, F12, F2, F3, F5, F7, F8, F9
